Paper: PMC9532393 (part 3 of 5)
Source: Rummagene, which extracts columns of genes from supplementary tables. Genes are given as human symbols even where the study used another organism, and not in the table's order.

Column: 41467_2022_33558_MOESM7_ESM.xlsx-Sheet1-Unnamed_5
Caption: more loop-mediated cis-element interaction occurs in low DoD region (Fig. 5b). Upon infection, about 186**4**  Supplementary Dataset 4
Genes (1962): A4GNT, AANAT, ABCA4, ABCA7, ABCA9, ABCB11, ABCB9, ABCC1, ABCD3, ABCE1, ABCF1, ABCG1, ABHD12, ABHD13, ABHD17C, ABHD2, ABLIM1, ABRA, ABTB2, ABTB3, ACKR2, ACOT9, ACSBG2, ACSL1, ACSL3, ACSL4, ACSS3, ACTB, ACTR10, ADA2, ADAM9, ADAMTS13, ADAP2, ADCY2, ADGRD1, ADGRE1, ADGRE3, ADGRF1, ADGRF3, ADGRF5, ADGRG2, ADHFE1, ADIPOQ, ADK, ADM5, ADPRH, AEBP2, AFF1, AFF4, AFTPH, AGAP1, AGO2, AGPAT3, AGPAT4, AGPAT5, AHCY, AHI1, AHR, AHRR, AJUBA, AK1, AK4, AK8, AKAP13, AKR1E2, AKT3, ALAS2, ALDH1A2, ALG3, ALG5, ALKAL1, ALKBH8, ALOX5, ALOX5AP, ALPK2, ALPK3, ALYREF, AMBRA1, AMD1, AMOTL1, AMPD3, AMZ1, ANAPC11, ANAPC5, ANGEL2, ANGPT2, ANK3, ANKFY1, ANKH, ANKRD11, ANKRD26, ANKRD28, ANKRD33B, ANKRD44, ANKRD46, ANKS1A, ANLN, ANO10, ANP32B, ANPEP, ANTXR1, ANTXR2, ANXA13, ANXA2, ANXA4, ANXA5, ANXA6, AP1B1, AP3M1, AP3M2, AP3S2, AP4B1, AP4E1, AP4S1, APBB1IP, APBB2, APH1B, APLP2, APOL3, AQP8, AQR, AR, ARB2A, ARF1, ARF3, ARF4, ARHGAP10, ARHGAP18, ARHGAP22, ARHGAP26, ARHGAP30, ARHGAP31, ARHGEF12, ARHGEF7, ARHGEF9, ARID1A, ARID1B, ARID5B, ARL6IP6, ARMC9, ARMCX3, ARMH3, ARMH4, ARNT, ARNT2, ARPIN-AP3S2, ARRDC5, ARSI, ART3, ARTN, ARV1, ARX, ASAP1, ASAP2, ASB1, ASB15, ASTL, ASTN2, ATAD1, ATF3, ATF6B, ATF7IP2, ATG10, ATG13, ATG14, ATL3, ATP11B, ATP1A1, ATP2B1, ATP6V0A4, ATP6V1H, ATP8B4, ATP9B, ATXN1, ATXN10, ATXN1L, ATXN2, ATXN7, ATXN7L2, AUH, AUTS2, AVIL, AXDND1, AZIN1, B4GALT5, BABAM2, BACH1, BAD, BAHD1, BANK1, BARHL1, BASP1, BAZ1A, BAZ2B, BBOF1, BBS5, BBS9, BCAR1, BCAT1, BCKDK, BCL2, BCL2A1, BCL2L12, BCL2L13, BECN1, BET1, BICC1, BICRA, BIN2, BKGD, BLM, BLMH, BLZF1, BMP8B, BMPER, BNC2, BNIP3L, BPIFC, BRPF3, BRWD1, BTBD8, BTD, BTNL2, C10orf105, C14orf93, C16orf96, C1S, C1orf50, C22orf42, C2orf42, C2orf69, C4orf36, C5orf34, C6orf120, C8orf44-SGK3, C9, C9orf72, CA10, CA12, CA3, CAB39, CACFD1, CACNB4, CALD1, CAMK1D, CAMK2A, CAMSAP1, CAP1, CAPN11, CAPN7, CAPRIN1, CAPS2, CAPSL, CAPZA1, CAPZB, CARD16, CARD19, CARS1, CASP1, CASP2, CASP7, CASR, CATSPERE, CATSPERZ, CBL, CBLB, CCDC159, CCDC181, CCDC3, CCDC30, CCDC50, CCDC68, CCDC69, CCDC80, CCDC85B, CCIN, CCL1, CCL13, CCL26, CCNY, CCR2, CCR3, CCR7, CCSAP, CD164, CD200R1L, CD48, CD52, CD83, CD99L2, CDC14B, CDC37, CDC42EP3, CDCA2, CDH19, CDH23, CDIP1, CDIPT, CDK12, CDK14, CDK15, CDK19, CDK6, CDK9, CDKL3, CDKN2AIP, CDKN2C, CEBPD, CECR2, CELA1, CELF2, CENPV, CEP112, CEP20, CEP350, CEP43, CEP68, CEP85, CERS6, CERT1, CFAP100, CFAP206, CFAP61, CFD, CFDP1, CFH, CGAS, CHAT, CHD1L, CHD2, CHD8, CHERP, CHKA, CHP1, CHRNA2, CHST11, CHST14, CHST2, CHST7, CHSY1, CHSY3, CHURC1-FNTB, CIDEB, CISD2, CLASP2, CLDN1, CLDN12, CLDN16, CLEC16A, CLEC17A, CLEC3B, CLIC1, CLIC4, CLK3, CLMN, CLOCK, CLPB, CLUL1, CMTM4, CNBD1, CNNM2, CNOT10, CNPY3, CNR2, CNTN4, CNTROB, COG4, COL13A1, COL21A1, COL22A1, COL23A1, COL26A1, COL4A2, COLEC10, COLGALT1, COMTD1, COQ8A, CORO1C, CPD, CPEB1, CPEB2, CPEB3, CPLX2, CPLX4, CPQ, CPT1C, CRACDL, CREB3L1, CREG1, CRIM1, CRK, CRYBG2, CSDE1, CSF2RB, CSMD3, CSPG4, CSRNP1, CTIF, CTNNA1, CTNNB1, CTSB, CTSH, CTSK, CTSO, CTSS, CTTNBP2NL, CUBN, CUL1, CUL9, CUX1, CUX2, CWC15, CXCL11, CXCL8, CXCR5, CXXC5, CYLD, CYP19A1, CYP1B1, CYP7B1, CYRIA, CYS1, CYTH3, CYTIP, DAAM1, DAB1, DAB2, DAD1, DAGLB, DAP, DAPK2, DCAF6, DCBLD1, DCDC2B, DCHS2, DCLRE1B, DCP1A, DCTN4, DCUN1D2, DDAH2, DDI2, DDX20, DDX23, DDX27, DDX31, DDX46, DDX6, DDX60, DDX60L, DENND11, DENND1B, DENND5A, DENND6A, DESI1, DGKQ, DGUOK, DHCR7, DHRS1, DHRS3, DHRS9, DIAPH1, DICER1, DIDO1, DISP1, DNAH12, DNAH14, DNAH3, DNAJC15, DNAJC2, DNASE2, DNM3, DNPH1, DOCK10, DOCK11, DOCK4, DOCK5, DOCK9, DPYD, DPYSL2, DRC1, DRC8, DSCAML1, DSE, DTHD1, DTNA, DTNBP1, DUOX1, DUSP10, DUSP5, DUSP6, DVL3, DYM, DYNC1H1, DYNC1I1, DYNC2I2, DYRK1A, DZIP1L, DZIP3, E2F7, EBF1, ECE2, ECHDC1, EDC3, EDEM2, EDEM3, EEF1AKMT3, EEF1B2, EEPD1, EFNA5, EGLN1, EGR2, EIF2AK2, EIF2B5, EIF3I, EIF4H, ELANE, ELAVL1, ELF1, ELK3, ELMO1, ELMO2, EMG1, EMILIN2, ENAM, ENOSF1, ENPP2, ENTPD1, EPAS1, EPB41L4A, EPDR1, EPHX2, EPHX4, EPS15L1, EPS8, EPSTI1, ERBB4, ERC2, ERGIC2, ESD, ESRRA, ESRRB, ETNK1, ETS1, ETS2, ETV6, EVI5, EVL, EXD1, EXOC6, EXOSC7, EXOSC8, EXOSC9, EXTL1, EXTL3, EYA3, EZH2, FAF1, FAM107B, FAM110B, FAM110D, FAM117A, FAM120A, FAM120AOS, FAM151B, FAM228B, FAM229B, FAM53B, FAM89A, FANCA, FAP, FAR2, FASTKD1, FBXO10, FBXO24, FBXO28, FBXO32, FBXO34, FBXO42, FBXO43, FBXO7, FCHO1, FDFT1, FDX1, FER1L6, FERMT3, FGD3, FGD5, FGF10, FGF2, FGF20, FGFR1, FGGY, FHAD1, FHIP1A, FHOD3, FIBP, FIRRM, FKBP15, FLRT2, FMN1, FNDC7, FNTB, FOSL1, FOXK1, FOXO3, FOXP1, FOXP2, FPGT-TNNI3K, FRA10AC1, FRY, FST, FUBP1, FUCA1, FURIN, FXYD5, FYN, FYTTD1, GABRA6, GABRB2, GADD45GIP1, GAK, GALC, GALM, GALNT2, GAPT, GAPVD1, GAS2L1, GAS7, GATA1, GATAD2B, GBP2, GBP3, GBP4, GBP5, GBP7, GCH1, GCLC, GCLM, GCN1, GDNF, GEN1, GFPT1, GHDC, GIGYF1, GINM1, GLCE, GLDC, GLI3, GLIPR1, GLIPR1L1, GLIPR1L2, GLIPR2, GLIS3, GLMN, GLRX, GLS, GLYR1, GM2A, GMCL1, GMEB1, GMPS, GNA12, GNB2, GNB4, GNB5, GNL1, GON7, GOPC, GPC3, GPCPD1, GPM6B, GPR107, GPR137, GPR141, GPR18, GPR55, GPR85, GPRC5A, GPX4, GRAMD4, GRB2, GRHL2, GRM1, GRM5, GRPR, GRSF1, GSK3A, GSR, GTF2E1, GTF2E2, GTF2H1, GTF3C5, GTPBP10, GTSF1, GUK1, GZF1, H2AC25, H2BC26, HABP4, HACD2, HACL1, HARBI1, HBG2, HCAR1, HCAR3, HCRT, HDAC1, HDAC6, HDAC9, HDHD2, HEATR3, HEATR5A, HEATR5B, HEBP1, HECA, HECW1, HEG1, HEMGN, HERC1, HERC4, HERC5, HERC6, HGD, HGSNAT, HIBADH, HIF1A, HIGD1A, HIPK1, HIPK2, HIVEP3, HK2, HMCN1, HMG20A, HMGB1, HMGCL, HMGCS1, HMGN1, HMGN3, HMOX2, HNF4G, HNRNPA0, HNRNPA3, HNRNPF, HNRNPH3, HNRNPLL, HNRNPU, HOMER1, HOMER2, HOXA10, HOXA9, HPCAL1, HPS5, HS3ST3A1, HSD17B11, HSD17B12, HSD17B6, HSD3B7, HSF2BP, HSPD1, HSPE1, HSPE1-MOB4, HTR1A, HUWE1, ICAM1, ICAM3, ICE2, ID2, IDI2, IDO2, IER3IP1, IFI44L, IFI6, IFIH1, IFIT2, IFITM2, IFNG, IFNK, IFT54, IFT74, IGF1R, IGFBP1, IGFBP4, IGFBPL1, IL10RA, IL17RC, IL17RE, IL1R1, IL1R2, IL1RN, IL20RB, IL4R, IL6, IL7R, ING2, INKA2, INO80D, INPP5K, INSM1, INTS6, IPCEF1, IPO11, IPO4, IQGAP3, IQUB, IRAG1, IRF2BPL, IRF8, IST1, ITCH, ITGA4, ITGB1, ITGB1BP2, ITGB5, ITM2B, ITPK1, IWS1, JAK1, JAM2, JAML, JARID2, JAZF1, JMJD1C, KALRN, KANK4, KAT5, KAT6A, KAT7, KATNA1, KCMF1, KCNAB2, KCND3, KCNH4, KCNK4, KCNMA1, KCNMB3, KCTD1, KCTD8, KDM2A, KDM4B, KDM4C, KDM4D, KDM7A, KIAA0232, KIAA1143, KIAA1217, KIAA1549, KIAA1958, KIF13A, KIF15, KIF22, KIF26B, KIF2A, KIF3C, KIFBP, KIT, KLF1, KLF13, KLF2, KLF6, KLF7, KLHDC10, KLHDC9, KLHL12, KLHL41, KMO, KMT2A, KMT5B, KPNA1, KRABD1, KRR1, KRT83, KRT86, KRTAP5-8, KRTAP5-9, KYNU, L3MBTL3, LACTB, LACTB2, LAMA3, LAMC1, LAMP1, LAMP2, LAMTOR4, LANCL2, LARGE1, LAT2, LCE3D, LCMT1, LEMD3, LEPROTL1, LETM2, LHFPL2, LIFR, LIG4, LIMK1, LIN7A, LIPA, LIPC, LIPJ, LIPM, LITAF, LMBRD2, LMO7, LMTK2, LPAR3, LPCAT3, LPGAT1, LPIN1, LPIN2, LPP, LRCH4, LRP8, LRRC32, LRRC36, LRRC3B, LRRC53, LRRC8C, LRRC8D, LRRK2, LSM4, LSR, LTB4R2, LYN, LYPLAL1, LYRM1, MACF1, MACROH2A1, MAD1L1, MAFG, MAGI2, MALT1, MAML1, MAML2, MAP1LC3B2, MAP3K21, MAP3K4, MAP3K5, MAP3K7, MAP3K7CL, MAP3K8, MAP4K3, MAPK6, MAPKAP1, MAPKAPK3, MAPKBP1, MAPRE2, MARCKSL1, MASTL, MAX, MAZ, MB21D2, MBD2, MBNL1, MBNL2, MBOAT4, MBP, MCCC1, MCM10, MCOLN2, MCPH1, MCTP1, MCTP2, MDFIC, ME1, ME3, MED1, MED16, MED17, MEF2C, METTL14, METTL3, MEX3C, MFGE8, MFHAS1, MFN1, MGA, MGAT4A, MGAT4B, MGRN1, MIA2, MICAL3, MINDY3, MISP, MIX23, MKLN1, MKX, MLIP, MLLT1, MMP1, MMP16, MMP20, MOB1A, MOB3B, MOV10, MPV17L2, MPZL1, MR1, MREG, MRFAP1, MRFAP1L1, MRPL33, MRPL42, MRPL44, MRPL52, MRPS30, MRTFA, MSANTD3, MSANTD3-TMEFF1, MSH3, MSR1, MT1B, MT2A, MTARC1, MTARC2, MTBP, MTF2, MTG2, MTHFD1, MTHFD1L, MTHFD2, MTO1, MVB12B, MVP, MX1, MX2, MXD1, MYCBP2, MYO10, MYO18A, MYO1E, MYO7B, MYOF, MYOM1, N4BP2, NAA25, NAALADL2, NADSYN1, NAIF1, NALF1, NAMPT, NAPB, NAT10, NBEA, NBEAL1, NBPF1, NBR1, NCAM1, NCCRP1, NCF4, NCK2, NCKAP1L, NCMAP, NCOA2, NCOA3, NCOA7, NCOR2, NCS1, NDST1, NDUFA5, NDUFAF6, NDUFB4, NDUFC1, NDUFS1, NDUFS4, NEDD4, NEDD4L, NEDD9, NEIL2, NET1, NEU3, NFAT5, NFE2L2, NFIA, NFIL3, NFKB1, NFU1, NIBAN1, NIM1K, NIN, NKD1, NKIRAS2, NLN, NLRC5, NME1, NME1-NME2, NME2, NME4, NME7, NME8, NOL10, NOL12, NONO, NOP9, NOSIP, NOX3, NPL, NR6A1, NRG3, NRP2, NSL1, NSMAF, NSMCE1, NSMCE2, NT5C2, NT5E, NTAQ1, NTN1, NUFIP1, NUMA1, NUP133, NUP153, NUP98, NUSAP1, NXF3, OASL, ODF2, ODR4, OGDH, OGDHL, OLA1, OLFML1, OLIG1, OMA1, OPN3, OPN5, OPRM1, OSBPL1A, OSBPL2, OSBPL3, OSBPL8, OSGIN2, OSTN, OTOGL, OTUD1, OTUD4, OTUD7A, OTUD7B, OVCH1, OXCT1, P2RX4, P3H1, PAFAH1B1, PAG1, PAK4, PALLD, PALM2AKAP2, PAPOLG, PAPSS2, PARP10, PARP12, PARP9, PAX2, PAX5, PBX1, PCBP1, PCCA, PCDH10, PCDHB2, PCDHGA1, PCDHGA10, PCDHGA11, PCDHGA12, PCDHGA2, PCDHGA3, PCDHGA4, PCDHGA5, PCDHGA6, PCDHGA7, PCDHGA8, PCDHGA9, PCDHGB1, PCDHGB2, PCDHGB3, PCDHGB4, PCDHGB6, PCDHGB7, PCDHGC3, PCM1, PCNP, PCNX1, PCNX3, PCOLCE, PDE12, PDE1C, PDE3B, PDE4A, PDE4B, PDE4C, PDE4D, PDE4DIP, PDE6C, PDE8A, PDE8B, PDHX, PDP1, PDZK1IP1, PEAK1, PECR, PEF1, PEX26, PEX6, PGAP1, PGLS, PGPEP1, PHACTR2, PHEX, PHF10, PHF11, PHF12, PHIP, PHKA2, PHLDA2, PHLPP1, PHTF2, PHYHIPL, PI15, PI4K2B, PIGC, PIGL, PIGV, PIK3CA, PIK3CB, PIK3CG, PIK3R3, PIKFYVE, PIPOX, PKD1L3, PKHD1, PKIG, PLA2G4A, PLAGL2, PLB1, PLCB1, PLCG2, PLEC, PLEKHA2, PLEKHA5, PLEKHF2, PLEKHH3, PLPP3, PLPPR1, PLXDC2, PMAIP1, PMPCB, PNMA2, PNN, PNPLA1, PNRC1, POC5, POFUT1, POLA1, POLI, POLK, POLR3H, POMK, POPDC2, POU2F2, PPA1, PPARGC1B, PPFIBP1, PPIF, PPIL3, PPIL6, PPIP5K2, PPL, PPM1B, PPM1E, PPM1H, PPM1J, PPM1K, PPP1CB, PPP1R10, PPP1R3C, PPP2R2A, PPP2R5C, PPT1, PRDM1, PRDX6, PREPL, PREX1, PRICKLE1, PRIM1, PRKAG2, PRKAR2A, PRKCA, PRKCG, PRKCH, PRKCI, PRLR, PRMT1, PRMT6, PRPF3, PRPF38B, PRPF40A, PRR12, PRRC2B, PRRC2C, PRRG2, PRRT2, PRSS12, PRSS53, PSD3, PSEN1, PSEN2, PSMA1, PSMA5, PSMB2, PSMC2, PSMD13, PSME3IP1, PSTPIP2, PTAFR, PTCHD4, PTCRA, PTGER2, PTGES3, PTGFRN, PTGR1, PTK2B, PTPN12, PTPN2, PTPRC, PTPRD, PTPRG, PTPRJ, PTPRN2, PTPRQ, PTPRR, PTTG1IP, PUM2, PUS10, QKI, QPRT, QSOX1, RAB11A, RAB11FIP3, RAB18, RAB20, RAB21, RAB2A, RAB31, RAB3A, RAB3D, RAB7A, RAB8B, RABGAP1L, RABIF, RABL3, RAC1, RACK1, RAD23A, RAD51B, RAI14, RALA, RALGDS, RANBP3L, RAP1A, RAP1B, RAP1GAP2, RAPGEF1, RAPGEF2, RARB, RASAL2, RASGEF1B, RASGRF1, RASGRF2, RAVER1, RB1, RBBP8, RBM23, RBM25, RBM26, RBM47, RC3H1, RCAN1, RCAN3, RCOR1, RCOR3, RCSD1, RD3, RDH10, RDH11, RECK, REL, RETREG3, REV3L, REXO4, RFTN2, RFX2, RFX6, RGL1, RGS1, RGS17, RGS20, RGS3, RGS9, RHBDD2, RHEB, RHEX, RHOBTB3, RHOC, RHOH, RICTOR, RIF1, RIN3, RMDN2, RMI2, RND3, RNF11, RNF111, RNF121, RNF125, RNF141, RNF146, RNF17, RNF2, RNF207, RNF213, RNF216, RNF34, RNGTT, RNLS, ROBO2, RP1, RPAP3, RPL14, RPL22, RPN2, RPRD1B, RPRD2, RPRM, RPS27L, RPS6KA5, RPS6KC1, RPTOR, RPUSD3, RRAS2, RREB1, RRM2B, RRP1, RRP15, RSPO3, RTCB, RTN3, RUBCN, RUFY3, RUFY4, RUNX1, RUNX2, RUSC2, RYBP, S100A10, SAE1, SAMD4A, SAMD9L, SAMSN1, SAR1A, SAT1, SAV1, SBNO2, SCAF8, SCAMP1, SCCPDH, SCGB2A2, SCIN, SDCBP, SDE2, SEC14L5, SEC24A, SEC24D, SEL1L2, SELE, SELENOI, SELL, SENP7, SERINC3, SERPINB13, SERPINE1, SERPINE2, SESN1, SESN3, SETBP1, SETD5, SETDB2, SEZ6, SF3B3, SFSWAP, SFT2D1, SFT2D2, SGK3, SGSH, SH2B3, SH2D3C, SH3BP5, SH3KBP1, SH3PXD2B, SH3RF1, SH3RF2, SHB, SHCBP1, SHF, SHLD1, SHOC1, SHQ1, SIK1, SIPA1L2, SKP2, SLA, SLC11A2, SLC12A8, SLC13A3, SLC17A5, SLC19A2, SLC1A3, SLC1A4, SLC20A2, SLC22A15, SLC24A3, SLC25A19, SLC25A25, SLC25A37, SLC26A1, SLC26A11, SLC26A5, SLC27A6, SLC28A2, SLC29A1, SLC2A6, SLC30A2, SLC31A1, SLC31A2, SLC35D2, SLC35D4, SLC35E1, SLC35F3, SLC35G2, SLC35H1, SLC36A1, SLC37A1, SLC37A3, SLC43A2, SLC4A5, SLC5A4, SLC6A7, SLC7A11, SLC7A7, SLC9A5, SLC9A7, SLC9A8, SLC9D1, SLFN11, SLFN12, SLFN13, SLITRK4, SLMAP, SMAD3, SMAD5, SMAD7, SMAP2, SMARCA2, SMC6, SMG1, SMIM19, SMIM20, SMIM3, SMIM35, SMIM7, SMS, SMYD3, SNIP1, SNRK, SNRNP27, SNTB1, SNTG1, SNX6, SOAT1, SOCS1, SOCS2, SOD2, SORCS1, SOX4, SP100, SP110, SP140, SP9, SPAG1, SPAG17, SPAG9, SPART, SPAST, SPATC1, SPATS2, SPECC1L, SPEF2, SPEN, SPG11, SPIDR, SPIRE2, SPP1, SPRED2, SPRY1, SPRY2, SPTAN1, SPTY2D1, SQLE, SQSTM1, SRD5A1, SRF, SRGAP3, SRSF3, SRSF8, SS18, SSBP1, SSBP4, SSH1, ST18, ST20-MTHFS, ST3GAL1, ST3GAL2, ST3GAL3, ST6GAL1, ST6GALNAC6, ST7, ST7L, ST8SIA4, ST8SIA5, STAG2, STAG3, STAMBP, STAU1, STAU2, STEAP1B, STIP1, STK17A, STK26, STK38, STK40, STKLD1, STPG1, STRN3, STX12, STX18, STX1B, STX2, STX8, SUGCT, SULF2, SUMF1, SUMO3, SURF2, SURF4, SUSD1, SVIL, SYNJ2, SYNPO2, SYPL2, SYT9, SZRD1, TAB2, TACC1, TAF11, TAF1D, TAFA3, TAGAP, TANK, TAOK2, TAOK3, TBC1D1, TBC1D14, TBC1D22A, TBC1D2B, TBC1D31, TBC1D4, TBC1D8, TBCB, TBK1, TBX15, TBXAS1, TCEA1, TCF4, TCF7L2, TDO2, TENM2, TENT2, TENT4B, TERF2, TET3, TEX10, TFAP2C, TFB1M, TFEC, TG, TGDS, TGFB2, TGM2, THAP2, THRB, THSD7A, THUMPD3, TIA1, TIAM2, TIMM44, TIMP2, TIPE3, TJP2, TLR1, TLR6, TM4SF20, TM9SF1, TM9SF4, TMCC3, TMEFF1, TMEM108, TMEM116, TMEM123, TMEM144, TMEM165, TMEM175, TMEM205, TMEM219, TMEM229B, TMEM234, TMEM255A, TMEM38A, TMEM41B, TMEM51, TMEM60, TMEM68, TMEM72, TMIGD1, TMPRSS11F, TMTC1, TNFAIP8, TNFSF10, TNFSF11, TNFSF13B, TNFSF15, TNFSF4, TNIK, TNIP3, TNMD, TNNI3K, TNRC18, TNS1, TNS3, TNXB, TOMM5, TOP2B, TOR1AIP1, TOX, TOX4, TP53BP2, TP53I3, TP53RK, TPCN1, TPR, TRAFD1, TRAK1, TRAM1, TRANK1, TRAPPC1, TRDN, TREM1, TRERF1, TRIB1, TRIM11, TRIM13, TRIM17, TRIM24, TRIM34, TRIM37, TRIM5, TRIM56, TRIM6-TRIM34, TRIM63, TRIO, TRIOBP, TRMO, TRMT1L, TRO, TRPC4AP, TRPS1, TSFM, TSHZ3, TSPAN16, TSPAN18, TSPAN3, TSPAN8, TSSK4, TTC13, TTC21A, TTC28, TTC39A, TTC6, TTC7B, TTF2, TTLL3, TTLL5, TUBA1A, TUBA1C, TUBE1, TUBG1, TUBG2, TWIST1, TXLNB, TXNDC11, TYMS, TYW5, UBAC1, UBAC2, UBALD1, UBASH3B, UBE2B, UBE2D3, UBE2E1, UBE2E2, UBE2G1, UBE2O, UBL7, UBN1, UBR3, UBR4, UBR5, UBR7, UBXN2A, UCK2, UEVLD, UHRF1, ULK4, UNC5A, UPB1, USF1, USF2, USP18, USP34, USP42, USP45, USP48, USP53, UST, UTP3, UVRAG, VAPA, VASH2, VAV3, VCAM1, VCL, VDAC2, VIM, VKORC1, VMP1, VPS13D, VPS25, VPS26C, VPS37B, VPS45, VPS4B, VPS53, VRK1, VSIR, VTI1B, VWA3B, VWA5B2, WAS, WASF2, WASHC4, WASHC5, WASL, WBP1L, WDFY1, WDFY2, WDR12, WDR26, WDR27, WDR35, WDR37, WEE2, WHAMM, WNT1, WNT10B, WNT5A, WTAP, WWC1, WWC2, WWP1, XIAP, XKR6, XPO1, XPOT, XRN1, XRN2, XRRA1, YIPF7, YME1L1, YPEL2, YTHDF2, ZBTB16, ZBTB33, ZBTB35, ZBTB44, ZC3H12C, ZCCHC10, ZCCHC4, ZCCHC7, ZDHHC11, ZDHHC11B, ZFAND3, ZFC3H1, ZFHX3, ZFYVE16, ZIC2, ZKSCAN3, ZMIZ1, ZMIZ2, ZMYND8, ZNF148, ZNF225, ZNF227, ZNF230, ZNF235, ZNF267, ZNF277, ZNF292, ZNF365, ZNF366, ZNF367, ZNF385C, ZNF385D, ZNF429, ZNF430, ZNF496, ZNF516, ZNF521, ZNF526, ZNF532, ZNF554, ZNF555, ZNF593, ZNF618, ZNF619, ZNF620, ZNF621, ZNF638, ZNF670, ZNF684, ZNF695, ZNF706, ZNF709, ZNF724, ZNF77, ZNF782, ZNF821, ZNF837, ZNF85, ZNF91, ZNRF3, ZSCAN21, ZSCAN22, ZSCAN31, ZSWIM6, ZXDC, ZYX

Column: 41467_2022_33558_MOESM6_ESM.xlsx-Monocyte-Macrophage-Repress_to_Active
Caption: cells during differentiation and infection (Fig. 1f and Supplementary Fig. 1g and Supplementary Data **3**)  Supplementary Dataset 3
Genes (581): ABCC1, ABCF3, ABHD12, ABHD16B, ABHD17A, ACP3, ADAMTS4, ADAT3, ADCY9, ADGB, ADGRD1, ADHFE1, AGAP2, AGRP, AHNAK2, AJM1, AK1, AKAP13, AKAP8, ALG1L2, ALOX12, ALOX5AP, ALPK1, AMPD3, ANAPC2, ANXA1, ARF1, ARHGAP15, ARHGAP26, ARHGAP33, ARHGAP4, ARHGAP45, ARHGAP6, ARHGEF10L, ARHGEF2, ARID3A, ARL17A, ARPC2, ARSA, ASB2, ATP13A1, ATP6AP1, ATP6V1H, AURKC, B2M, BATF2, BCAP31, BCKDK, BCL2A1, BCL3, BMF, BOLA3, C10orf67, C12orf42, C19orf18, C21orf58, C5AR1, C5AR2, CACFD1, CACNB1, CAMKK1, CAPN10, CAPRIN1, CASP10, CASP4, CASS4, CATSPERG, CBARP, CBX7, CCDC124, CCDC149, CCDC194, CCDC59, CCNT1, CD209, CD247, CD300A, CD52, CD81, CD9, CDC34, CDC42EP2, CDK10, CDK16, CDK2, CDK4, CDKL1, CDPF1, CFAP58, CHD4, CHI3L1, CHI3L2, CHID1, CHMP6, CHPF2, CHST6, CLCN2, CLIP1, CLK1, CLK3, CLN8, CNN2, CNOT12, CNOT3, CNP, CNTRL, COL14A1, CORO1B, CORO6, COX20, CREB3L2, CREM, CSK, CUEDC1, CYB5R3, CYBA, CYREN, CYSLTR1, CYTH1, CYTH2, CYTIP, DAZAP1, DBI, DCTN4, DDHD1, DENND2D, DLEU7, DLG3, DNAJB6, DOCK10, DPH7, DRAXIN, DRC2, DUS3L, DUSP10, DYDC1, DYDC2, EBF1, ECM1, EGR2, EHD1, EIF3C, EIF4G1, ELAVL3, ELF1, EMP1, EMP3, ENTR1, ERBB2, ERCC1, ERICH1, ERMP1, ESRRA, EVI2A, EXOC3, FAAP100, FAH, FAM124B, FAR2, FASTKD4, FBXO46, FERMT3, FIBCD1, FKBP15, FLYWCH1, FNDC3B, FNTA, FUZ, FYB1, GALR3, GAS7, GATA2, GBP2, GBP4, GFUS, GGCT, GIMAP2, GIMAP8, GIPR, GLIPR1, GNA12, GNAI2, GPR162, GPR183, GPR68, GPR84, GPS1, GRIA4, GRK2, GRM6, GSN, GSTM5, GTF2H2C, HAVCR2, HBEGF, HCRTR1, HDGF, HECTD3, HINFP, HINT1, HMBS, HNRNPA2B1, HNRNPC, HNRNPUL2, HOOK2, HOXA10, HPS4, HSD17B8, HSD3B7, HSPD1, IFI16, IFI27, IFI44, IFI44L, IFIT1, IFIT2, IFIT3, IFITM1, IHO1, IKZF1, IL10RA, IL16, IL1B, IL21R, IMPDH2, INAVA, INPP4B, INPPL1, INSIG1, INTS1, INTS11, IRF2, IRGQ, IRS1, ITGAE, ITGAM, ITGAX, ITGB1, ITGB1BP1, ITGB7, ITPRIP, JPT2, KCNN4, KCTD5, KDM5C, KDM6B, KLF15, KLF6, KLHDC3, KLK1, KMO, KRTAP5-11, LAMA2, LAMTOR1, LAPTM5, LILRB4, LIMK1, LIMS1, LMNA, LOXHD1, LPXN, LRATD1, LRP10, LRRC25, LRRC45, LRRC4C, LSM7, LY6E, LZTR1, MAD1L1, MAD2L2, MAMSTR, MANF, MAP3K11, MAP3K6, MAP4K2, MAPKAP1, MAT2B, MBD6, MBP, MCRIP2, MECP2, MEI1, MEN1, METRNL, METTL23, MFSD2A, MICAL1, MIDEAS, MIER2, MKNK2, MMP14, MOB3A, MPPED2, MRPL32, MRPL38, MRPL4, MTCL2, MTERF4, MTMR11, MXD1, MYBPH, MYEOV, MYOZ1, NAB2, NAPA, NAPSA, NAT10, NDUFAF5, NDUFS2, NEDD9, NEK6, NF1, NFE2L1, NFKB2, NFKBIE, NHERF2, NIBAN2, NKG7, NOP9, NOTCH3, NTMT1, NUDT14, NUDT21, OAS1, OBSCN, OBSL1, OCSTAMP, OGFRL1, OLFM3, OSGEP, OVCH2, P2RX4, PABPC4, PACSIN2, PACSIN3, PARVG, PC, PCDHA3, PCDHB13, PCDHB9, PCP2, PDE4DIP, PDGFA, PEX16, PHACTR4, PHB2, PIAS3, PIGQ, PIK3C3, PIM1, PITPNA, PKMYT1, PLA2G15, PLCG2, PLEKHA4, PLEKHM1, PLEKHO1, PLOD3, PLPPR2, PLXNB2, PML, POFUT2, POLM, POLR2E, PPM1D, PPP1R9B, PPP2R5B, PRKCD, PRPF31, PRR14, PRR22, PSD3, PSMB1, PTCD3, PTGS1, PTPRE, RAB38, RAC2, RAD23A, RAD9A, RAMP1, RAPGEF1, RCBTB2, RESF1, REST, RGCC, RGS1, RGS10, RGS12, RGS20, RGS3, RHBDF2, RHOG, RIC8A, RIPK3, RNF207, RNF40, RPGRIP1, RPL22, RPL26, RPLP0, RPS15A, RPS6, RPS6KA1, RRP1, RRP8, RSAD2, RSRC2, RTN4, RYR1, SAMD13, SAMD9L, SATB1, SBNO2, SCAMP4, SCIN, SDS, SEC24C, SEPTIN9, SETD3, SFT2D1, SH3BP1, SH3BP2, SH3TC1, SHARPIN, SHC1, SHISA5, SHQ1, SIGLEC14, SIGLEC5, SIGLEC6, SKIC2, SLAMF8, SLC12A8, SLC20A1, SLC20A2, SLC25A37, SLC25A44, SLC29A1, SLC36A1, SLC38A2, SLC39A11, SLC39A13, SLC3A2, SLC6A12, SLC7A5, SLC7A7, SLC9A9, SLFN12, SLITRK3, SMAD7, SMARCA2, SMIM30, SNRNP27, SPACA6, SPATS2L, SPRED2, ST3GAL1, ST3GAL6, ST6GALNAC4, STAG3, STAT6, STEAP4, STK10, STRN4, STXBP2, SUGP2, SUN2, SURF1, TACC1, TACC3, TAGAP, TANK, TAOK3, TAP1, TBC1D17, TBL3, TBX15, TCIRG1, TEAD2, TEX264, TFE3, TFEB, TFEC, TGFBR3, TGM5, TIAM1, TLR4, TMEM120A, TMEM129, TMEM140, TMEM214, TMEM259, TMEM50A, TMEM88, TMEM95, TMPRSS9, TMT1A, TNFAIP2, TNFSF15, TNIP1, TNPO2, TNRC6B, TOMM40, TPM3, TPM4, TRA2B, TRAF2, TRAF4, TRANK1, TRIM22, TRIM25, TRIM8, TRIR, TRPV2, TRRAP, TSPAN14, TSPAN31, TSPAN32, TXNRD1, TYK2, U2AF2, UBAC2, UBXN11, UNC13D, VEGFB, WDR24, WDR81, WDR90, WDR91, WRNIP1, ZBTB3, ZFAND2A, ZFP37, ZFP41, ZFP90, ZFR, ZFTA, ZMYND8, ZNF12, ZNF155, ZNF16, ZNF17, ZNF175, ZNF195, ZNF225, ZNF260, ZNF263, ZNF274, ZNF317, ZNF329, ZNF415, ZNF432, ZNF439, ZNF454, ZNF480, ZNF490, ZNF496, ZNF521, ZNF540, ZNF544, ZNF547, ZNF550, ZNF559, ZNF567, ZNF577, ZNF587, ZNF660, ZNF665, ZNF709, ZNF75A, ZNF773, ZNF789, ZNF792, ZNF814, ZNF852, ZNF888, ZSCAN18, ZSCAN2, ZYX

Column: 41467_2022_33558_MOESM6_ESM.xlsx-Monocyte-Macrophage-Unnamed_1
Caption: cells during differentiation and infection (Fig. 1f and Supplementary Fig. 1g and Supplementary Data **3**)  Supplementary Dataset 3
Genes (585): ABCC1, ABCF3, ABHD12, ABHD16B, ABHD17A, ACP3, ADAMTS4, ADAT3, ADCY9, ADGB, ADGRD1, ADHFE1, AGAP2, AGRP, AHNAK2, AJM1, AK1, AKAP13, AKAP8, ALG1L2, ALOX12, ALOX5AP, ALPK1, AMPD3, ANAPC2, ANXA1, ARF1, ARHGAP15, ARHGAP26, ARHGAP33, ARHGAP4, ARHGAP45, ARHGAP6, ARHGEF10L, ARHGEF2, ARID3A, ARL17A, ARPC2, ARSA, ASB2, ATP13A1, ATP6AP1, ATP6V1H, AURKC, B2M, BATF2, BCAP31, BCKDK, BCL2A1, BCL3, BMF, BOLA3, C10orf67, C12orf42, C19orf18, C21orf58, C5AR1, C5AR2, CACFD1, CACNB1, CAMKK1, CAPN10, CAPRIN1, CASP10, CASP4, CASS4, CASTOR2, CATSPERG, CBARP, CBX7, CCDC124, CCDC149, CCDC59, CCNT1, CD209, CD247, CD300A, CD52, CD81, CD9, CDC34, CDC42EP2, CDK10, CDK16, CDK2, CDK4, CDKL1, CDPF1, CFAP58, CHD4, CHI3L1, CHI3L2, CHID1, CHMP6, CHPF2, CHST6, CLCN2, CLIP1, CLK1, CLK3, CLN8, CNN2, CNOT12, CNOT3, CNP, CNTRL, COL14A1, CORO1B, CORO6, COX20, CREB3L2, CREM, CSK, CUEDC1, CYB5R3, CYBA, CYREN, CYSLTR1, CYTH1, CYTH2, CYTIP, DAZAP1, DBI, DCTN4, DDHD1, DENND2D, DLEU7, DLG3, DNAJB6, DOCK10, DPH7, DRAXIN, DRC2, DUS3L, DUSP10, DYDC1, DYDC2, EBF1, ECM1, EGR2, EHD1, EIF3C, EIF4G1, ELAVL3, ELF1, EMP1, EMP3, ENTR1, EPPK1, ERBB2, ERCC1, ERICH1, ERMP1, ESRRA, EVI2A, EXOC3, FAAP100, FAH, FAM124B, FAR2, FASTKD4, FBXO46, FERMT3, FIBCD1, FKBP15, FLYWCH1, FNDC3B, FNTA, FUZ, FYB1, GALR3, GAS7, GATA2, GBP2, GBP4, GFUS, GGCT, GIMAP2, GIMAP8, GIPR, GLIPR1, GNA12, GNAI2, GPR162, GPR183, GPR68, GPR84, GPS1, GRIA4, GRK2, GRM6, GSN, GSTM5, GTF2H2C, HAVCR2, HBEGF, HCRTR1, HDGF, HECTD3, HINFP, HINT1, HMBS, HNRNPA2B1, HNRNPC, HNRNPUL2, HOOK2, HOXA10, HPS4, HSD17B8, HSD3B7, HSPD1, IFI16, IFI27, IFI44, IFI44L, IFIT1, IFIT2, IFIT3, IFITM1, IHO1, IKZF1, IL10RA, IL16, IL1B, IL21R, IMPDH2, INAVA, INPP4B, INPPL1, INSIG1, INTS1, INTS11, IRF2, IRGQ, IRS1, ITGAE, ITGAM, ITGAX, ITGB1, ITGB1BP1, ITGB7, ITPRIP, KCNN4, KCTD5, KDM5C, KDM6B, KLF15, KLF6, KLHDC3, KLK1, KMO, KRTAP5-11, LAMA2, LAMTOR1, LAPTM5, LILRB4, LIMK1, LIMS1, LMNA, LOXHD1, LPXN, LRATD1, LRP10, LRRC25, LRRC45, LRRC4C, LSM7, LY6E, LZTR1, MAD1L1, MAD2L2, MAMSTR, MANF, MAP3K11, MAP3K6, MAP4K2, MAPKAP1, MAT2B, MBD6, MBP, MCRIP2, MECP2, MEI1, MEN1, METRNL, METTL23, MFSD2A, MICAL1, MIDEAS, MIER2, MKNK2, MMP14, MOB3A, MPPED2, MRPL32, MRPL38, MRPL4, MTCL2, MTERF4, MTMR11, MXD1, MYBPH, MYEOV, MYOZ1, NAB2, NAPA, NAPSA, NAT10, NDUFAF5, NDUFS2, NEDD9, NEK6, NF1, NFE2L1, NFKB2, NFKBIE, NHERF2, NIBAN2, NKG7, NOP9, NOTCH3, NTMT1, NUDT14, NUDT21, OAS1, OBSCN, OBSL1, OCSTAMP, OGFRL1, OLFM3, OOSP1, OSGEP, OVCH2, P2RX4, PABPC4, PACSIN2, PACSIN3, PALM2AKAP2, PARVG, PC, PCDHA3, PCDHB13, PCDHB9, PCP2, PDE4DIP, PDGFA, PEX16, PHACTR4, PHB2, PIAS3, PIGQ, PIK3C3, PIM1, PITPNA, PKMYT1, PLA2G15, PLCG2, PLEKHA4, PLEKHM1, PLEKHO1, PLOD3, PLXNB2, PML, POFUT2, POLM, POLR2E, POM121C, PPM1D, PPP1R9B, PPP2R5B, PRKCD, PRPF31, PRR14, PRR22, PSD3, PSMB1, PTCD3, PTGS1, PTPRE, RAB38, RAC2, RAD23A, RAD9A, RAMP1, RAPGEF1, RCBTB2, RESF1, REST, RGCC, RGS1, RGS10, RGS12, RGS20, RGS3, RHBDF2, RHOG, RIC8A, RIPK3, RNF207, RNF40, RPGRIP1, RPL22, RPL26, RPLP0, RPS15A, RPS6, RPS6KA1, RPSA2, RRP1, RRP8, RSAD2, RSRC2, RTN4, RYR1, SAMD13, SAMD9L, SATB1, SBNO2, SCAMP4, SCIN, SDS, SEC24C, SEPTIN9, SETD3, SFT2D1, SH3BP1, SH3BP2, SH3TC1, SHARPIN, SHC1, SHISA5, SHQ1, SIGLEC14, SIGLEC5, SIGLEC6, SKIC2, SLAMF8, SLC12A8, SLC20A1, SLC20A2, SLC25A37, SLC25A44, SLC29A1, SLC36A1, SLC38A2, SLC39A11, SLC39A13, SLC3A2, SLC6A12, SLC7A5, SLC7A7, SLC9A9, SLFN12, SLITRK3, SMAD7, SMARCA2, SMIM30, SNRNP27, SPACA6, SPATS2L, SPRED2, ST3GAL1, ST3GAL6, ST6GALNAC4, STAG3, STAT6, STEAP4, STK10, STRN4, STXBP2, SUGP2, SUN2, SURF1, TACC1, TACC3, TAGAP, TANK, TAOK3, TAP1, TBC1D17, TBL3, TBX15, TCIRG1, TEAD2, TEX264, TFE3, TFEB, TFEC, TGFBR3, TGM5, TIAM1, TLR4, TMEM120A, TMEM129, TMEM140, TMEM214, TMEM259, TMEM50A, TMEM88, TMEM95, TMPRSS9, TMT1A, TNFAIP2, TNFSF15, TNIP1, TNPO2, TNRC6B, TOMM40, TPM3, TPM4, TRA2B, TRAF2, TRAF4, TRANK1, TRIM22, TRIM25, TRIM8, TRIR, TRPV2, TRRAP, TSEN34, TSPAN14, TSPAN31, TSPAN32, TXNRD1, TYK2, U2AF2, UBAC2, UBXN11, UNC13D, VEGFB, WDR24, WDR81, WDR90, WDR91, WRNIP1, ZBTB3, ZFAND2A, ZFP37, ZFP41, ZFP90, ZFR, ZFTA, ZMYND8, ZNF12, ZNF155, ZNF16, ZNF17, ZNF175, ZNF195, ZNF225, ZNF260, ZNF263, ZNF274, ZNF317, ZNF329, ZNF415, ZNF432, ZNF439, ZNF454, ZNF480, ZNF490, ZNF496, ZNF521, ZNF540, ZNF544, ZNF547, ZNF550, ZNF559, ZNF567, ZNF577, ZNF587, ZNF660, ZNF665, ZNF709, ZNF75A, ZNF773, ZNF789, ZNF792, ZNF814, ZNF852, ZNF888, ZSCAN18, ZSCAN2, ZYX

Column: 41467_2022_33558_MOESM6_ESM.xlsx-Monocyte-Macrophage-Repress_to_Bivalent; 41467_2022_33558_MOESM6_ESM.xlsx-Monocyte-Macrophage-Unnamed_5
Caption: cells during differentiation and infection (Fig. 1f and Supplementary Fig. 1g and Supplementary Data **3**)  Supplementary Dataset 3
Genes (51): ACKR3, ALOX15, ASIC1, CHRNB2, CLP1, CR1, CRH, EPHX2, EPS8L1, FAM107A, FEV, GAL3ST4, GJB3, GNG8, GPR148, HES3, HPCA, ICE1, IRX4, KCTD19, KIF5C, KLK4, LBH, LGMN, LHX2, LILRA1, LILRB1, LILRB2, LRRC36, MOCS1, NPHS1, NPR1, OLIG3, OSBP2, PADI2, PDGFRA, POMC, PRDM14, PRUNE2, RDH13, SGSH, SLC26A11, SMARCD3, SPINK9, SPOCD1, SYT5, TTYH2, VSNL1, VWCE, WNT1, YPEL4

Column: 41467_2022_33558_MOESM6_ESM.xlsx-Monocyte-Macrophage-Bivalent_to_Active
Caption: cells during differentiation and infection (Fig. 1f and Supplementary Fig. 1g and Supplementary Data **3**)  Supplementary Dataset 3
Genes (123): ADAMTS9, AMPD3, ANKH, ARHGEF12, ASCL1, ASTN2, ATP5MC2, BDKRB2, BTC, C6orf141, CA8, CACHD1, CALHM6, CBLN1, CD59, CEACAM4, CFAP43, CHRM3, CNTN4, COL4A3, COL4A4, CRIM1, CRY1, CTSH, CXXC4, CYP2J2, DACT1, DCLK1, DNAI1, DPP10, DUSP26, EFHD1, EN1, EPB41L3, ESX1, ETNPPL, FAM219A, FAXC, FBXO21, FGF13, FOXA1, FST, GPAT3, GPR88, GPRC5A, GSDME, HIPK2, HLA-DQB1, IL17D, ISL1, ITGA2, ITGA6, ITGB3, JAM2, KDM7A, L3MBTL4, LHFPL6, LRRC10B, LRRC75A, MAB21L1, MAGI1, MAP2K4, MAST4, MATCAP2, MINAR1, MYOM2, NBEA, NRP2, PAH, PAK3, PAK5, PAQR5, PAQR8, PDE1C, PENK, PHACTR1, PITX2, PLPPR5, POU2AF3, PPP1R13B, PPP1R9A, PRELID3A, PRKG1, PSD3, PTPRZ1, RAB3C, RAB6B, RAB6D, RAD21L1, RALGAPB, RAPH1, RASGEF1B, RPRM, SCN9A, SFXN1, SH3D19, SLC1A3, SLC2A12, SLC35F3, SLC35G2, SLC4A4, SLC7A8, SNTB2, SPATA4, SPINK2, TBC1D30, TBXAS1, TEAD1, TEKT4, THSD1, TIAM1, TRIM32, TSPAN5, TTC6, TUFT1, VGLL4, VSX1, ZBTB21, ZDHHC21, ZNF19, ZNF23, ZNF365, ZNF462

Column: 41467_2022_33558_MOESM6_ESM.xlsx-Monocyte-Macrophage-Unnamed_9
Caption: cells during differentiation and infection (Fig. 1f and Supplementary Fig. 1g and Supplementary Data **3**)  Supplementary Dataset 3
Genes (122): ADAMTS9, AMPD3, ANKH, ARHGEF12, ASCL1, ASTN2, ATP5MC2, BDKRB2, BTC, C6orf141, CA8, CACHD1, CALHM6, CBLN1, CCDC39, CD59, CEACAM4, CFAP43, CHRM3, CNTN4, COL4A3, COL4A4, CRIM1, CRY1, CTSH, CXXC4, CYP2J2, DACT1, DCLK1, DNAI1, DPP10, DUSP26, EFHD1, EN1, EPB41L3, ESX1, ETNPPL, FAM219A, FAXC, FBXO21, FGF13, FOXA1, FST, GPR88, GPRC5A, GSDME, HIPK2, HLA-DQB1, IL17D, ISL1, ITGA2, ITGA6, ITGB3, JAM2, KDM7A, L3MBTL4, LHFPL6, LRRC10B, LRRC75A, MAB21L1, MAGI1, MAP2K4, MAST4, MATCAP2, MINAR1, MYOM2, NBEA, NRP2, PAH, PAK3, PAK5, PAQR5, PAQR8, PDE1C, PENK, PHACTR1, PITX2, PLPPR5, POU2AF3, PPP1R13B, PPP1R9A, PRELID3A, PRKG1, PSD3, PTPRZ1, RAB3C, RAB6B, RAD21L1, RALGAPB, RAPH1, RASGEF1B, RPRM, SCN9A, SFXN1, SH3D19, SLC1A3, SLC2A12, SLC35F3, SLC35G2, SLC4A4, SLC7A8, SNTB2, SPATA4, SPINK2, TBC1D30, TBXAS1, TEAD1, TEKT4, THSD1, TIAM1, TRIM32, TSPAN5, TTC6, TUFT1, VGLL4, VSX1, ZBTB21, ZDHHC21, ZNF19, ZNF23, ZNF365, ZNF462
